Source: Rummagene, which extracts columns of genes from supplementary tables. Genes are given as human symbols even where the study used another organism, and not in the table's order.

Genes (230): ITPKC SPRY4 POLR3D UPK1B BHLHE40 TAF13 WASL ELL2 COG3 MED10 CIRSR ZRANB1 CLDN4 ARHGEF2 GFPT1 YPEL5 FOXO3 YIPF5 HSPA5 MXD1 FAM177A1 ARL5B SDCBP YIF1A UFM1 ETV5 RAB5A MAP1LC3B POFUT2 COQ10B ENO2 GOLT1B CDCP1 SNX9 SRP54 PJA2 CAMLG COL4A2 IRF6 JMJD6 STAT2 ENTPD4 TMEM87B MON1B LRRC8A IL1A MMP1 LAMB3 LPIN2 RAB22A NDRG1 TFG FOSL1 CDKN2D SLC35E1 ALDOC BNIP3L FKBP14 SMURF1 TRIM8 SLC39A9 ZFP36L1 RNF19B P4HA1 SEC23IP EIF2AK3 AFF4 ERRFI1 NCF2 JMJD1C MAFF FERMT1 TPBG PPARD ANKZF1 MBNL2 SH3KBP1 RGP1 PPP1R15A RSRP1 INSIG2 TSPAN13 DDIT4 DNTTIP1 EHF SMAP1 MOB3A PLEC EGR1 KLF5 IRF2BPL ELF3 MEST PPP1R18 FBXL12 CHAC1 INA GOLGA2 HERPUD1 TMEM45B ST3GAL1 SEL1L MMUT TACC1 LARP6 LAMC2 GRB7 PLEK2 ITGA2 FAM107B DEDD2 YIPF3 ULBP2 SPIRE1 SYVN1 OXSR1 PTGS2 SIPA1L1 TMEM39A BCL10 TGIF1 SRPRA SEC61G BLZF1 RAP2B ZFPL1 ELOVL5 KDELR3 COPB1 INPPL1 UBC COPA YIPF2 DNAJB2 MED8 SEC24D SMOX H1-0 PLOD2 CRY1 GOLPH3L IER2 GOLGA5 OSBPL2 GOLGA3 NFKB2 TNIP1 RIOK3 IFT20 IBTK GPR107 CLK1 MYADM ARG2 PIKFYVE RAC2 MKRN1 OSBP H2BC5 UBAP1 HBEGF CREB3 RALGPS2 CDK2AP2 ARFGAP3 PIM1 E2F7 SEC24A IER3 ZFP36 PHLDA1 CITED2 ZFAND2A PLAU PIGA VEGFA DAPK3 ARF4 RECQL RCOR1 BACH1 LRP10 ARID3B CDKN1A UPP1 SDC4 BNIP3 SPRR3 TMEM263 SEC16A SLC2A3 LDLR RRAS AKTIP BTG1 HPCAL1 ATP2B4 KCTD11 SOX4 SERPINE1 BCAR3 PGM3 CYTH1 TIPARP CCDC9 AKAP12 CCDC50 P4HA2 DUSP5 SERTAD1 TM9SF2 NRBF2 EPHA2 GCC1 CD55 CHKA INAVA PHF1 COPB2 CHMP4C KRT6B DUSP1 GABARAPL1 CHD2 NUMB LAMA3 DIS3 TMF1 TNFAIP1 EMP3
Column: 12935_2021_1925_MOESM2_ESM.xls-BFTC-CGH1_vs_BFTC-CTL_BFTC_GA-feature_ID
Caption: to identify gene expression profile of BFTC905 cells treated with 55 μM CPH for **2**  Additional file 2: Table S2. Genes that are upregulated in BFTC905 cells treated with CPH vs control (DMSO)

Paper: PMC8054409
